Source: Rummagene, which extracts columns of genes from supplementary tables. Genes are given as human symbols even where the study used another organism, and not in the table's order.

Genes (15): FOXA1, DGKZ, UACA, TDP1, BTBD3, EFCAB11, MAP1B, KLRG2, TTC6, KCNK1, CDK5R2, NKX3-2, GCLC, CDH23, KCNK13
Column: 41598_2020_Article_65479.nxml--GeneSymbol
Caption: blue, tan, green, black, and turquoise modules showed significant correlation with both Cluster3 and Cluster**4**  Annotation information of the 17 hub CpG lociMAP1BEFCAB11CDH23TDP1KLRG2KCNK1CDK5R2KCNK13TTC6FOXA1GCLCRP11-33N16.3NKX3-2DGKZUACABTBD3

Paper: PMC7244759
